Paper: PMC7868687
Gene lists read by software from the paper's tables and supplementary files (Rummagene). Names were converted to human gene symbols, whatever the organism studied; row order is not kept.

Column: main.nxml--Molecule
Caption: finger CCCH domain-containing protein 13 (ZC3H13), RNA-binding protein 15 (RBM15), and methyltransferase-like 16 (METTL16) (**Table 1**)  Multiple functions exerted by m6A RNA methyltransferases in various cancersMETTL3oncogenesuppressorMETTL14WTAPVIRMAHAKAIZC3H13RBM15METTL16
Genes (8): RBM15, VIRMA, ZC3H13, METTL16, WTAP, METTL3, METTL14, CBLL1
